Source: Rummagene, which extracts columns of genes from supplementary tables. Genes are given as human symbols even where the study used another organism, and not in the table's order.

Genes (424): LONRF3, CXCL8, RNASE3, CDA, LCN2, MTSS1, IL18RAP, PLA2G4A, DEFA4, MPO, RAB31, IGLL5, MPEG1, FCRL6, FOLR3, HCAR2, GPR84, MMP25, C17orf107, TUBA4A, IRAK2, TNFAIP6, CSF1R, GABARAPL1, OSCAR, MS4A6A, CLEC4E, SCIMP, CHI3L1, NLRC4, SYTL2, FCGR3A, SERPINA1, FOXO1, GASK1B, FGD4, PTGES, KLRF1, ERMN, ALDH3B1, STAB1, PGLYRP1, TCN2, NELL2, XCL2, THBS1, CTSL, CTSG, LYZ, TC2N, PF4, MS4A1, TNFSF13B, GSAP, RETN, CEBPD, AIM2, CUL1, IL4R, C1QC, PID1, GALNT3, CYBB, S100P, TENT5A, TLR4, MGAM, NCF1, ZBTB7B, LGALS2, RAB44, SPOPL, ADRB2, THBD, C1orf162, HLA-DPA1, ORM1, RNASE2, CXCL16, SLC15A3, HLA-DRB5, QPCT, TYMP, LGALS3, PAX5, SLC7A7, LILRB2, SDC2, AZU1, ST14, LRRC8C, IRF4, NSMF, CD14, VPREB3, CYP4F3, CYP27A1, TLR8, S1PR5, CD300LB, TRIB1, SAMHD1, CAMK1, VDR, FGFBP2, TBX21, SHTN1, CAMP, SMPDL3A, HK3, FBP1, IGSF6, IFNLR1, PTGS2, SNX9, ALOX5, CSTA, VCAN, PPBP, TCN1, C3AR1, HLA-DRB1, KLRC1, SLPI, RNF144B, CD19, OLR1, BASP1, ADM, HLA-DRA, S100A8, HLA-DOA, ITGB3, GPR141, NOD2, CLEC10A, KIF13A, MEFV, EREG, RRAS, CYP1B1, SLC22A4, CCL2, TMEM176B, ALPL, TNFRSF13C, HAL, FCN1, CEACAM1, GALNT11, PXN, PLBD1, LRG1, HLA-DMB, FPR1, KLF4, ANKRD18A, LILRA3, DEFA1, PLBD2, ASGR2, CCR7, SGSH, CEACAM4, GALC, GPR65, NFE2L3, RHBDF2, HOOK1, FCAR, CPPED1, SWAP70, ADGRG3, OLFM4, BCL2A1, GGA2, PROK2, CAVIN2, SRGN, SIRPB1, FFAR2, TGFBI, CYRIA, FCGR2A, HCK, DEFA1B, TNFRSF1B, IL18, CD163, THEMIS2, IL1R2, CXCR3, LILRB1, NLRP12, FPR2, HLA-DQA1, UPP1, PDK4, CCL3L1, KLRD1, TBC1D8, KCNE3, SLAMF7, IL13RA1, MAML2, G0S2, TREM1, CIDEB, IL2RB, B3GNT5, FCER1G, PTGDS, SCML4, CIMAP1B, IL21R, CTLA4, APP, KCNQ1, ACP3, LRP1, ADAM28, PADI2, ICAM1, CD22, TMCC3, FCRL2, CTSZ, SEMA6B, LRRC4, APOBEC3A, PRF1, LRRC25, DHX32, CXCL1, LILRB3, CCL3L3, NUAK2, IL10RA, SIGLEC9, GPR132, MCEMP1, SECTM1, NACC2, CCL5, GZMH, CEACAM3, RASSF4, LRRK2, PPP1R26, CXCR5, MAP1LC3A, LILRB4, RBM47, CLEC4D, SERPINB10, ATP6V0A1, FCRLA, PPFIBP2, MYOF, CD86, SLC22A15, P2RY13, TM6SF1, FCGR1A, SEL1L3, FCRL1, CFD, ATP8B4, TMEM176A, SLC26A11, ELANE, NCF2, CCL7, SIGLEC10, SDC4, RBP7, FGL2, VNN1, IRAK3, COXFA4L3, PTX3, TGFBR3, MMP9, NKG7, CLEC5A, LILRA6, IL1B, MS4A7, TCL1A, CES1, LDLRAP1, ZBTB38, CST3, PADI4, C1QB, KLRC2, SAMD3, TNFRSF9, MMP8, ADAM19, PRXL2C, SCPEP1, PTPRJ, ZNF831, RAB11FIP5, SP140, CD101, MNDA, GPR171, RNF157, S100A9, CYTIP, KYNU, HMOX1, CEACAM8, CCL4, C5AR1, HLA-DQB1, ENTPD1, IFI30, HBEGF, PRTN3, CD302, ARG1, HLA-DPB1, BANK1, SLCO4C1, CLC, CD74, FCGR3B, EPB41L3, KLRB1, MS4A3, P2RY2, DYSF, SLC11A1, PCED1B, CTSS, BPI, CD180, FGD2, S100A11, SLCO3A1, LRRK1, CLEC7A, C1QA, CCL3, LAYN, LTBR, LILRA1, CCR2, FFAR1, RIN2, MARCO, SH2D1B, SIRPB2, B3GALNT1, S100A12, VSIR, LILRA5, CFP, STX11, HLA-DQA2, NFAM1, B3GNT7, KLF9, ABCA13, VMO1, SULF2, BTLA, ULK2, SEMA4C, SERPINB2, VSTM1, NCR1, GPR183, AQP9, VSIG4, TUBB1, CLEC4C, ANXA3, TRABD2A, DEFA3, LYPD2, CLIC3, VNN2, JAML, GZMA, TLR2, CD300C, CLEC17A, HLA-DMA, KLF11, HCAR3, PTAFR, GZMK, ADGRE3, IFNG, ZNF516, CD40, IL18R1, GNLY, LTF, FCRL3, CDK14, TPPP3, IL1RN, GZMB, NRGN, CCR1, CHST15, NEURL1, ITGAX, JCHAIN, LIPN, MS4A4A, RIPK2, FCER2, F13A1, TYROBP, IL1R1, SIRPA, CRISP3, CD300E
Column: NIHMS1739253-supplement-Supplemental_Table_4.xlsx-GCESS_Lists-Unnamed_1
Caption: To further characterize these leukemias, we analyzed the mouse GCESS list using ENRICHR (**Sup. Table 4**)

Genes (437): ACSM3, MAP1LC3A, LILRA5, SLC31A2, MMP8, ANPEP, ZFPM1, NOTCH2, MAFB, QPCT, S1PR1, JAM3, TES, ATP1B1, FYB1, BMPR2, FPR1, PCED1B, FCRL3, RNASE3, GNPDA1, CD247, TMEM204, PRTN3, CD3D, RAB33A, STX11, APBB1, AGPAT4, SERPINB10, KYNU, FCRL1, MPZL3, IRF5, FAM3C, HK3, SLC11A1, VMO1, TYMP, CRIP2, KLRF1, SLFN5, S100A8, IL7R, PDE4D, ITK, BICDL1, NELL2, OTULINL, FCGR3A, IL2RB, LRP1, IL32, CST3, CD244, CEBPD, SCO2, NID1, ECE1, CD40LG, CRYBG3, PECR, DUSP4, S100A11, DOCK5, EPHA4, KLHDC7B, LILRA1, CTSG, SLC7A7, CSTA, TBL1X, BMAL1, CCR6, PPBP, LTF, ARHGEF3, MGST1, DOCK10, THBS1, FCRL2, DOCK9, IL18RAP, CD2, CCR1, TMEM170B, TYROBP, TXK, PF4, INPP4B, KLF5, ABCA5, DEFA4, COL6A2, OSCAR, TNFSF8, FCER1A, CRACR2B, KLRD1, LYPD2, VCAN, CDA, S1PR5, SERPINB2, CEBPB, C1orf21, GZMA, LAT, CLIC3, CYP4F22, G0S2, S100A9, CXCL10, IL15, BMAL2, PALLD, SECTM1, APOBEC3A, MS4A3, TC2N, OASL, CXCL8, LONRF3, CFD, PTGDS, MYBL1, BEX2, FGFBP2, ASGR2, ZBP1, GZMK, PPFIBP2, LGALS2, IGLL5, TCF7, FBP1, TNFRSF17, CEACAM4, RASGRP4, SIRPG, TUBB6, SELPLG, P2RY10, VSTM1, RNF157, MGLL, COL6A1, KLF4, GNG8, FCRL5, FCER1G, CD7, IL18, CPVL, LRG1, PTAFR, BASP1, OSBPL10, FAS, FCN1, MAL, TLE3, IGSF6, PTGIR, AOAH, SOCS3, MTMR11, CTLA4, PARVB, FCGR2A, SLPI, ATP8B4, OLR1, TENT5A, RAB31, ZNF683, UBASH3A, CD300C, ADTRP, IL6, CHI3L1, SIGLEC1, MYL9, SLAMF7, PRF1, NFAM1, NDFIP1, CD8A, KLRC3, EML4, CRIP1, CD3E, SLA, TRAF5, CFP, PRKCA, FOLR3, CCR7, S100A12, RBM11, IGL, AQP9, GZMM, ICOS, RBP7, RORA, CD1D, PATJ, PTGER2, CLC, SIT1, EREG, PLCG1, SAMD3, FCRL6, GIMAP7, CD84, GNLY, TMEM176B, NDFIP2, ABCB1, PLAGL1, RAB32, MECOM, UPK3A, HAPLN3, ZDBF2, CLEC7A, SERPINA1, PLXDC2, LAG3, SMPDL3A, DPP4, AQP3, TNFRSF4, XCL2, TNIK, ATXN1, EEIG1, ENPP4, KCNC3, PRRG4, FCGR2C, CLU, PTPRJ, LCN2, SCRN1, LILRB3, STAT4, SPOCK2, PLPPR2, TMEM176A, CYP27A1, RASGRP1, MEFV, CXCR3, SLFN12L, PHLDA1, IL10RA, P2RY13, PLEKHG3, IL1RN, H2AC25, ANXA1, ARHGEF40, ITGA2B, KLRB1, DHCR24, SLC7A11, ITGAX, FGR, SIRPA, CCL2, KLRC4, COTL1, LYZ, CD300LB, CLIP4, PTMS, RHOBTB3, ADAP1, GRAP2, SCIMP, HNRNPLL, ADAM28, TMIGD2, SHTN1, CXCR5, VSIG4, LCK, SLAMF6, CPA3, VAV2, DTD1, NETO2, CHST13, NBL1, PLBD1, MARCO, SLA2, AZU1, CD8B, KLF12, ARL4A, LRRC25, RNF144B, SKAP1, CAMP, CD151, THBD, GPR137B, NEURL1, PHACTR2, ADGRE1, SLC8A1, CD3G, INSL3, APBA2, MNDA, ITGAV, CD14, IFNG, UPP1, TPPP3, CD6, CIMAP1B, CAVIN2, CORO2A, CD300E, CD5, DEFB1, KIT, ST14, CYP2S1, CTSW, KLRC2, ETS1, SIGLEC7, THEM4, S100B, RNASE2, RUNX3, CSF1R, FGL2, MYOF, TNFRSF25, S100P, TLR8, IKZF3, BCL11B, MMP9, PGLYRP1, SH2D2A, PNOC, PTGES, ZNF503, TRAT1, NCR3, ARL4C, PLCL1, AK4, KCNA3, C5AR1, GZMB, MS4A1, TRABD2A, MLLT3, LRRK2, BAG3, TGFBR3, BCL2A1, PRXL2C, FFAR2, DHX32, CYP4F3, SH2D1A, AMIGO2, SH2D1B, GZMH, CD180, MAP3K1, TREM1, CLEC12A, NOD2, TLR4, ADAM19, CTSH, PTX3, FCAR, TNFRSF18, BPI, TMEM51, CXCL16, FAM169A, CLEC17A, LITAF, JMY, SIGLEC14, LILRA6, FCER2, BIRC3, GPR162, HAVCR2, CD33, THEMIS, JAML, EPB41L3, PTGS2, PROK2, CD4, SIGLEC9, C3AR1, SIRPB1, BTG3, HMOX1, PIP4K2C, HES4, CD28, ELANE, PADI4, CX3CR1, DEFA3, CEACAM8, MCOLN2, CD68, PXN, TGFBI, SNX10, ALDH2, COXFA4L3, CLEC10A, GIMAP5, SLCO3A1, CHI3L2, HOXB2, XCL1, IL18R1
Column: NIHMS1739253-supplement-Supplemental_Table_4.xlsx-GCESS_Lists-Unnamed_2
Caption: To further characterize these leukemias, we analyzed the mouse GCESS list using ENRICHR (**Sup. Table 4**)

Genes (914): LILRA1, KCNE1, SIRPB2, MS4A4E, SAMHD1, MSC, SRC, IRAK3, RAB39A, CAPN2, OR2B11, MAN1C1, CSF3R, GJB6, FAT2, CD33, CORO2A, ABCC3, CLEC7A, PLIN2, PNPLA1, FCER2, PYGL, TBC1D2, CD48, LGALS2, ZC3H12A, BAIAP2, PDE4A, CKAP4, METRNL, MMP19, RNF175, ALDH1A2, NAGA, BTBD19, CRISPLD2, AHNAK, COXFA4L3, PI4K2A, PAOX, SCIMP, IER5, CFP, BEST1, HBEGF, DRD5, CLEC10A, IL18RAP, KIAA0513, MAP1LC3A, B3GNT5, FAM20C, TYMP, OSM, ADPRH, SLPI, TMEM71, RHOB, SULT1B1, PRAM1, CFD, RETN, IER5L, CPPED1, HVCN1, SIRPB1, BST1, ANXA1, HCAR3, SYNE3, OLIG1, LYPD3, CGAS, ZBTB47, PPP1R15A, TACSTD2, ANKRD34B, TSC22D3, IL27, ARG1, CLEC1A, ZNF185, EIF4E3, HAL, TMTC2, HCK, LILRA5, NINJ1, CD36, NOD2, CCL20, NID1, TBL1X, BCL2A1, PTPRE, KLF2, GPR84, LILRB2, ITPRIP, RCN3, GSN, APOBEC3A, TNFAIP3, TMEM273, UPP1, LCN2, QPCT, SDS, LYST, G0S2, CCL7, ATOH8, SH2B2, IFI30, STAB1, DUSP5, MYO7A, RAB31, TMEM121B, ABI3, DDIT3, SNX24, MMP25, CLDN23, IPCEF1, SPATC1, TUBA4A, ULK2, CREB5, MS4A14, HP, HOMER3, KCNJ2, RBP7, POU2F2, FOSL2, PDE4B, TNFRSF10D, SLC2A3, ADAP1, OPLAH, SERPINB10, EPS8, GPRC5A, ZDHHC1, HIC1, RPGRIP1, VIPR1, SQOR, THBD, GPR88, DHRS9, APOA2, IER3, PTGR1, TRPM4, CLEC6A, BATF3, TNFRSF10C, KRT23, CXCR4, TMPRSS13, C11orf96, SLC2A9, CA4, LGMN, EHD4, ADAP2, TYROBP, ENHO, ALDH3B1, UNC93B1, TNFRSF12A, DYSF, CDC42EP3, FFAR2, CELSR1, SLC6A12, EGR3, TMT1B, DMXL2, NHS, KREMEN1, PSTPIP1, CLCN1, ATF3, LY96, PILRA, LST1, EPX, TRAF4, TLE4, RAB19, PTX3, UNC5A, MAP3K5, CAPG, PDCD1, CD163L1, DTX4, CLEC2D, ADRB2, LYNX1, STXBP2, RHOC, PTK6, LILRA3, SLC37A3, LONRF3, LMNA, COL17A1, DNAAF1, GADD45B, CXCL16, F5, PDZD7, AZU1, UACA, S100A9, KCTD12, DCSTAMP, ST14, GRN, ELANE, NEU4, GDF15, SRGAP2C, SLC8A1, LILRB4, RIN2, CD4, LMTK1, CLEC4E, PLA2G2C, CYP4F3, CLEC9A, NLRP3, TXNDC2, CCL3L1, EPHB3, RASSF4, SLC43A2, C3, ADGRB1, TCF7L2, SNX10, SLC31A2, MYO10, MS4A4A, OTULINL, CAMK1, PGLYRP1, SCPEP1, LRG1, DAPK2, NLRC4, KIF16B, KLF6, IL18R1, CD40, MNDA, B4GALNT3, SLX1B, TNIP3, TNS4, GEM, PADI4, ELL2, PHACTR2, NFIL3, TNNI2, RAB44, PDLIM4, FCGR2B, IL31RA, FOSB, TLE6, PLEC, TMEM154, SEMA4A, BCL2L11, TLDC2, CELA1, PTPRO, SLC7A7, HCAR2, PFKFB4, FCN1, SIGLEC14, LILRB3, CCL2, ORM1, CLEC17A, NME8, TCN1, NLRP1, IL1B, GGTA1, TRPM6, TUFT1, BPI, RPH3A, FPR2, S100A10, PRKAR2B, FOXA1, AQP9, ABCA13, SNAI1, EMILIN2, CYP4F12, GSAP, ADGRD1, CD1D, KLF11, RAB27A, DEFA4, OLIG2, HPSE, CITED4, THEMIS2, POU2F3, TIMP2, STX11, CAMP, PLK3, CARD9, HK3, EVI5, CEBPD, RASGRP4, DNAJA4, TREM1, SESN2, TLR5, PIWIL4, GLTPD2, SLC37A2, ASGR2, GASK1B, INAVA, LTF, TKTL2, SIGLEC11, ARHGEF40, OLR1, SLC35E4, FCHO2, RGS2, LSP1, CCDC170, MEFV, CD300A, TNFRSF8, C5AR1, CCR2, CYRIA, SHB, PADI2, CAMKK1, IRAK2, ARC, ARHGEF10L, AIF1, MANSC1, SERPINB2, PROK2, CDK20, TNF, TMEM52B, ELOVL3, CEACAM1, LEKR1, NFAM1, SERPINH1, DPYSL2, GPR141, PTPRJ, CD93, LGALSL, IL13RA1, TARM1, FNDC10, KCNJ15, FZD1, S100A4, SCN4B, SERPINB8, ANXA3, CD86, SLC15A3, CLEC12B, TRIM36, PTGES, SLC26A8, NFKBIZ, ADGRG3, PDE2A, SIGLEC5, MARCO, EGR1, ZNF366, KCNK13, TSHZ3, SLC16A3, ORM2, DGAT2, IL4I1, SIGLEC9, SERTAD1, CHIT1, IRAG1, CLEC1B, SERPINA1, WDFY3, MAPK7, VEGFA, MPEG1, PPP1R27, SGK1, TP53INP2, BCL3, PIM3, OR52K2, RXRA, CSF1R, SELL, IFITM10, STAR, TLR7, GPBAR1, IRF8, HSPA5, MAP3K8, IGSF6, MYLIP, CXCL5, HSPA1A, TSPO, FUT4, VIM, NFKBID, IFNK, USP36, SIRPD, ITGB2, GPR27, SLCO3A1, LILRA6, CD1A, VCAN, MYOF, LGALS3, ASRGL1, PRG2, TNFRSF9, VSIG4, CST7, AVPI1, IL17RA, THBS4, PHLDA1, CD101, PFKFB3, VNN1, RNASE3, SOCS3, F12, CD14, GAS2L3, KLF10, CLEC12A, CLCN5, ANKRD22, FOLR3, FBP1, NRIP3, SIRPA, HSPA6, UBTD1, CR1, NCF1, PHLDA2, PRTN3, CST3, CSRNP1, SLC36A4, SYN2, SAT1, ARL4D, SECTM1, AIFM3, WDR49, DEPP1, PLOD1, RGCC, TREML4, FCGR2C, ADAM19, MMP8, CYBB, FCGR1A, SLC22A4, ZMYND15, ANXA5, GABARAPL1, SMIM22, CD209, BTG2, IL4R, CRISP2, FAM107B, SRGN, KCNK6, SLC28A3, ALOX5, IGLON5, SULF2, ID2, ODAD3, SOCS1, TOR4A, ZNF467, MAFF, CDC42EP1, TBC1D9, KLF4, BCL6, CBX4, ACP3, CPM, CEACAM3, LRRC25, ALOX5AP, MYADM, NACC2, LDLRAD2, IL6, TNFSF12, ADA2, CTNNA1, S100A11, CRIP1, CUEDC1, LYZ, CASP5, SMCO4, C3AR1, SPTBN5, NLRP12, ARTN, KRT80, FGR, CACNA2D3, OSR2, MPZL2, MCEMP1, DDIT4, SACK1H, SMTN, TLR2, NPL, SYTL3, SLC2A8, TMEM255B, TRNP1, ADAMDEC1, BTG1, CD83, SOWAHD, RPP25, CD300E, SLCO4C1, CYSTM1, SMIM14, FGD4, CASP1, SERPINI2, SLC30A4-AS1, ID1, NFKBIA, JDP2, COTL1, SEL1L3, CYTIP, EGR2, NR4A3, IL1RN, ZFP36L1, ABHD15, TENT5B, IRS2, FCAR, ZBTB7B, ITGAM, TRMT9B, TMEM132A, ITPRIPL2, CIMAP1B, CXCR2, PPP1R3G, CLC, JUNB, HLX, CEACAM4, CHI3L1, APLP2, FTH1, OTUD1, TOB1, S100A8, SIGLEC10, TLR4, RNASE6, LILRB1, ADCY9, LRP1, FOS, UGCG, MYO1C, NSMF, ZNF703, VDR, ADGRE3, ICAM1, IL6ST, SLC26A11, S1PR3, ARAP3, SPHK1, CTSZ, S100P, LAMB3, TMEM158, VNN2, C1orf162, STX1A, SLC24A4, CSF3, CD300LB, CD177, FGL2, GLIPR2, TNS3, ADAM8, TNFAIP2, CRISP3, GPR160, DUSP1, AGTRAP, IQSEC2, SIGLEC7, DEFA3, ZCCHC24, CH25H, GJB2, OLFM4, CSF2RA, SLC6A7, P2RY13, ASCL2, TNFSF13, MYCL, BHLHE40, NR4A2, FLVCR2, SLA, TNFRSF1B, ROGDI, GPR35, ALPL, KLF5, CPED1, SLC2A6, SLC9A9, ACOX2, FCGRT, TMCC3, SHROOM1, JAML, NR4A1, CXCL1, CDKN1A, SMOX, TRIB1, LFNG, EREG, WHRN, CCL3, SLC11A1, TFF3, PLBD1, CACNB4, ADAM9, BTNL8, GNGT2, LYN, S100A12, FES, SLC36A1, SORT1, MGAM, SLC46A2, CDA, LRP3, PELI1, MUC4, CDS1, P2RY2, CXCR1, KIF1C, UPK3A, FAM110B, NRGN, PLIN5, CEBPE, TMEM52, PLB1, CD1C, CRYBG2, PRKCD, PLEKHG3, GCA, GPR183, CD151, LRRC32, FOSL1, DUSP2, ALPK2, ACVRL1, PPFIA4, SLC16A6, CTSG, CCR5, FCGR3B, PER1, CRACDL, TSPYL2, MAFB, RAB20, WIPI1, TMEM150B, MMP9, SEMA6B, HTR7, CSTA, GAS7, FCHSD1, ALOX15, TPPP3, PLA2G2F, ADAM32, FPR1, ASL, RNASE2, CD163, TLR8, GARNL3, FLOT1, PLBD2, S100A6, CATSPER1, RNASE1, P2RY6, PLAUR, CLEC5A, C19orf38, NHSL2, SYT17, TOGARAM2, CD300C, KCNQ1, PRDM1, CLEC4A, PRLR, ARHGEF11, ABTB2, SNTB1, CD68, LRRK2, C17orf107, NIPAL4, NRG1, CDH13, KCNC3, ASTL, RRAD, SGSH, IL6R, ERMN, TNFSF13B, NIBAN2, JUN, MMP14, CCL4L2, SELPLG, TNFSF15, FGD2, MTMR11, AFDN, LDLRAP1, TAMALIN, TBC1D8, PRR7, GFRA2, NAMPT, ACSL1, CTSH, HSPG2, LIPN, TIAM1, RHOU, ITGA7, CARD14, CLEC4D, ANO5, FCGR2A, CCL4, FAM151B, RASGEF1B, CTSV, PLEK, STARD8, GLT1D1, GAL3ST2, LILRA2, SLITRK4, ADGRE1, SIGLEC12, PDE6H, ADM, APOBR, IL10RA, PLD2, CXCL8, HMOX1, DUSP6, MFSD2A, CTSS, GPR132, PTAFR, CEACAM8, ITGB7, ICOSLG, TLE1, FUCA2, VSIR, NAIP, ZFP36, ITGAX, ABR, AGAP3, HIF1A, CDC42EP4, FXYD6, TNFAIP6, CHRNE, IL10, MOB3B, PMAIP1, PRG3, MS4A7, PIK3AP1, TMEM170B, CCR1, STEAP4, ATP6V0A1, LGALS1, RTL5, MSRB1, SNX9, NCF2, ADRB1, AOAH, HSPA1B, PDK4, ROPN1L, ENC1, LITAF, ZCCHC12, TLR10, MS4A6A, OSCAR, CEBPB, B4GALT5, C5AR2, CAMK2A, RIPK2, KCNMB1, FCER1G, ANKRD18A, SLC27A3, IFI27L2, MS4A3, ATP2C2, TIMP1, ZC3H12D, SDC2, CLTCL1, SIK1, DYNLT4, DOK2, SDSL, LOXHD1, CNTNAP3, ADAMTSL4, IL19, MYBPH, PANX2, ADRA2B, FRMD3, RIN1, NOXA1
Column: NIHMS1739253-supplement-Supplemental_Table_4.xlsx-GCESS_Lists-Unnamed_3
Caption: To further characterize these leukemias, we analyzed the mouse GCESS list using ENRICHR (**Sup. Table 4**)

Genes (49): FPR1, CEBPD, FGL2, CLEC10A, C5AR1, IL1RN, CSF1R, CXCL16, ASGR2, SERPINB10, CD300C, CLEC7A, LRRC25, CD300LB, MNDA, FCER1G, LILRA5, LRP1, CCL2, KLF4, SLC11A1, TLR8, PTAFR, ELANE, SIRPA, OLR1, HK3, MMP8, C3AR1, ITGAX, PLBD1, PRTN3, STX11, MS4A3, TYROBP, HMOX1, MEFV, ADAM19, IGSF6, QPCT, SLPI, CST3, CFP, VCAN, LILRA6, TPPP3, NFAM1, CCR1, CD14
Column: NIHMS1739253-supplement-Supplemental_Table_4.xlsx-Venny_Overlay-Myeloid_clusters
Caption: To further characterize these leukemias, we analyzed the mouse GCESS list using ENRICHR (**Sup. Table 4**)

Paper: PMC8556320
